Paper: PMC10157403
Gene lists read by software from the paper's tables and supplementary files (Rummagene). Names were converted to human gene symbols, whatever the organism studied; row order is not kept.

Column: fcell-11-1153624.nxml--Unnamed_2
Caption: are also some differences between fungal and metazoan complexes in terms of subunit composition (**Table 1**)  Composition of eukaryotic Ccr4-Not complexesCNOT1CNOT2CNOT4CNOT3CNOT9CNOT7/CNOT8 aCNOT6/CNOT6L bCNOT10CNOT11
Genes (6): CNOT9, CNOT1, CCR4, CNOT4, CNOT3, CNOT2

Column: fcell-11-1153624.nxml--Unnamed_3
Genes (7): CNOT10, CNOT4, CNOT3, CNOT9, CNOT11, CNOT1, CNOT2
